Paper: PMC9529967
Source: Rummagene, which extracts columns of genes from supplementary tables. Genes are given as human symbols even where the study used another organism, and not in the table's order.

Column: main.nxml--Items
Caption: Results tabulated in **Table 7**  Effects of dietary POE supplementation on the digestion coefficient for various nutrients and nutritive values of growing Japanese quails0CPEECFNFEDMOMTDNME
Genes (5): CFTR, CP, DMPK, MMP12, TRDN
